Source: Rummagene, which extracts columns of genes from supplementary tables. Genes are given as human symbols even where the study used another organism, and not in the table's order.

Genes (75): IL18, VEGFA, CSF1R, CSF1, CX3CR1, CCR5, IL4, IL4R, TNF, CCL7, ANGPT1, IL23A, TLR2, ACKR3, CCL3, CCR7, CCR6, CCL22, PTGS2, TNFRSF1A, CXCL9, IL2, CD68, CCR3, CXCR6, CCL20, CCR4, CXCR4, TGFB1, IL10, TLR4, CCL19, PTX3, NOS2, CXCL8, SIGIRR, CCL5, IL19, CCL8, CCL25, CXCR2, TLR3, CCL2, CCRL2, RARRES2, IL15, NOD1, CXCL10, IFNG, IL24, ALOX5, IL1B, MIF, CCR8, CCR1, IL12A, IL6, CD14, NOD2, C5AR2, CXCL1, IL1R2, TNFRSF1B, IL1R1, SPARC, CCL4, CCR2, IL1RN, CXCL12, CX3CL1, ALOX12, TLR9, SPP1, CXCR3, CCL1
Column: pone.0059066.s007.docx-0-Unnamed_0
Caption: treatment with GDNF and GFRα1, revealed that 78 out of 96 genes were expressed (**Table S3**)  Analysis and statistical summary of all genes included in the customized Taqman Low Density Array Card.(DOCX)  Click here for additional data file

Genes (12): IL6, PTGS2, TNF, IL1B, CCL20, CXCL1, CCL2, CCR2, CCL3, CCL4, CXCL8, CCL7
Column: pone.0059066.s008.doc-0-Unnamed_0
Caption: 10 genes were up-regulated upon RET activation, while CCR2 and IL8 Rα were down-regulated (**Table S4**)  Analysis and statistical summary of the 13 RET-dependent genes whose transcripts have been measured by real time qPCR to validate the results obtained by TLDA array.(DOC)  Click here for additional data file

Genes (44): NOD1, NOD2, CCL16, CCR7, ALOX5, CSF1, CCL20, CCL21, CD68, CCL2, CCL1, CCL7, CSF1R, CX3CL1, HPRT1, CCL5, ACTB, CCL19, CCL26, CD14, CCR5, CCL11, CCR8, GAPDH, CCL17, CCR1, CCRL2, CCL13, CCR3, B2M, CCR4, CCR6, ANGPT1, CCL8, CCL4, CCL18, CMKLR1, CCL25, CX3CR1, CCL22, ALOX12, CCR2, CCL3, CXCL10
Column: pone.0059066.s006.docx-0-Gene_Name
Caption: chemokines, receptors and immune mediators normally involved during acute and chronic phases of inflammation (**Table S2**)  List of genes analyzed within the customized Taqman Low Density Array (TLDA) Card.(DOCX)  Click here for additional data file

Genes (46): PTX3, SPARC, TNFRSF1A, IL2, IL6, CXCR2, TLR3, CXCR6, IL1R2, IFNG, TGFB1, NOS2, CXCL1, TNFRSF1B, IL17A, CXCL12, IL12B, TNF, TLR2, IL15, ACKR3, IL18, MIF, IL19, CXCL8, IL10, CXCR4, C5AR2, IL12A, PTGS2, IL24, IL4R, TLR9, VEGFA, SIGIRR, TLR4, CXCL9, IL13, SPP1, IL1R1, IL1B, IL4, CXCR3, IL1RN, IL23A, RARRES2
Column: pone.0059066.s006.docx-0-Gene_Name_1

Paper: PMC3601093
